Paper: PMC5004286
Source: Rummagene, which extracts columns of genes from supplementary tables. Genes are given as human symbols even where the study used another organism, and not in the table's order.

Column: IID3-4-315-s001.docx-1-Name
Caption: Figure S1. The gating strategy for DC (A) and T cells (B). Figure S2. The presence of L. reuteri‐CFS during the differentiation of DC increased the surface expression of HLA‐DR, CD86, CD83 and CCR7. Figure S3. LPS stimulation did not hamper expression of maturation markers on L. reuteri‐CFS‐generated DC. Figure S4. The generated DC did not show differences on the surface expression of HLA‐DR, CD86, and CCR7, upon stimulation with LPS. Figure S5. DC generated in the presence of S. aureus‐CFS induce IFNγ production by T cell. Figure S6. S. aureus‐CFS conditioned Mo‐DC induce T cell proliferation and cytokine production. Table S1. The fold change in the MFI of the surface markers of bacteria‐CFS‐generated‐DC compared to that of the Mo‐DC in culture medium. Table S2. mRNA expression of the 84 genes investigated using RT2 PCR array. Results show fold regulation of bacteria‐CFS‐generated‐DC compared to that of Mo‐DC, following LPS stimulation. Table S3. The fold change in the MFI of the surface markers of LPS‐stimulated bacteria‐CFS‐generated‐DC compared to that of the LPS‐stimulated Mo‐DC  Click here for additional data file
Genes (27): CCL11, CCL13, CCL16, CCL19, CCL2, CCL3, CCL5, CCL7, CCL8, CSF2, CXCL1, CXCL10, CXCL12, CXCL2, CXCL8, FLT3LG, IFNG, IL10, IL12A, IL12B, IL16, IL2, IL6, MIF, TGFB1, TNF, TNFSF11

Column: IID3-4-315-s001.docx-1-Name_1
Genes (29): CCR1, CCR2, CCR3, CCR5, CD44, CDC42, CDKN1A, CEBPA, CLEC4C, CSF1R, CXCR1, CXCR4, ERBB2, FAS, FLT3, ICAM1, ICAM2, IRF7, IRF8, ITGAM, ITGB2, LYN, NFKB1, PTPRC, RAC1, RELA, RELB, STAT3, TAP2

Column: IID3-4-315-s001.docx-1-Name_2
Genes (28): CD1A, CD1B, CD1C, CD1D, CD2, CD209, CD28, CD4, CD40, CD40LG, CD74, CD80, CD86, CD8A, FCER1A, FCER2, FCGR1A, HLA-A, HLA-DMA, HLA-DPA1, LRP1, TAPBP, THBS1, TLR1, TLR2, TLR7, TLR9, VCAM1
